Paper: PMC11398827
Gene lists read by software from the paper's tables and supplementary files (Rummagene). Names were converted to human gene symbols, whatever the organism studied; row order is not kept.

Column: medi-103-e38858-s001.pdf-0-id
Genes (15): ACHE, ADAMTS7, ADAMTS13, ADAMTS4, ADAMTS10, ADAMTS14, ADAMTS1, ADAMTS5, ADAMTS6, ADAMTS9, ADAMTS8, ADAMTS2, ADAMTS3, ACAN, ADAMTS15

Column: medi-103-e38858-s001.pdf-1-ADAMTS17
Genes (14): AGRN, ANG, COL2A1, CERT1, COL4A2, ADAMTS20, COL4A1, BGN, AMTN, BCAN, CCDC80, AMELX, ADAMTS18, ADAMTS19

Column: medi-103-e38858-s001.pdf-2-COL4A4
Genes (14): COL9A1, COL7A1, COL9A3, COL6A1, COL4A6, COL6A3, COL8A2, COL14A1, COL5A1, COL12A1, COL9A2, COL8A1, COL6A2, COL4A5

Column: medi-103-e38858-s001.pdf-3-COL17A1
Genes (14): EFEMP1, COL28A1, DCN, CST3, CTSD, EFEMP2, ECM1, CTSB, EGFLAM, COL18A1, COLQ, CTSA, FBLN1, EGFL6

Column: medi-103-e38858-s001.pdf-4-FBLN5
Genes (14): FBN2, FREM3, HMCN2, FREM2, HAPLN1, FRAS1, FBN1, HSPG2, FBN3, FREM1, FN1, FGF9, HMCN1, FMOD

Column: medi-103-e38858-s001.pdf-5-LAD1
Genes (14): LAMA2, LOXL2, LAMA5, LAMC1, LAMA4, LAMC2, LAMA3, LAMB4, LAMB1, LAMB2, LAMA1, LAMC3, LAMB3, LOXL1

Column: medi-103-e38858-s001.pdf-6-LUM
Genes (14): NELL1, MMP26, MEP1B, MATN4, MMP1, MMRN2, NELL2, MATN2, MMP2, MEP1A, MMP17, MMP7, MATN1, MMP21

Column: medi-103-e38858-s001.pdf-7-NID2
Genes (14): PTN, PXDNL, PXDN, P3H1, OGN, P3H2, PAPLN, POSTN, NPNT, PODN, OPTC, RECK, NTN4, NTN1

Column: medi-103-e38858-s001.pdf-8-SLIT1
Genes (14): SPON2, SPON1, SPOCK3, SLIT2, SMOC1, SPOCK2, SEMA3B, SPARCL1, SMC3, SLIT3, TGFB2, SPOCK1, SPARC, SMOC2

Column: medi-103-e38858-s001.pdf-9-TGFBI
Genes (14): TIMP1, THBS2, TNC, TIMP2, VCAN, THBS1, TIMP3, TINAGL1, THBS4, VWA1, TLL1, TINAG, USH2A, VTN

Column: medi-103-e38858-s001.pdf-10-ADAM9
Genes (14): EVA1C, COL13A1, DDR1, DCC, CSPG4, DDR2, GPC1, CD44, DAG1, ADAM17, CD151, EVA1B, ADAM10, EVA1A

Column: medi-103-e38858-s001.pdf-11-GPC3
Genes (14): ITGA8, ITGA2, GPC4, ITGA7, ITGA10, ITGA2B, ITGA3, ITGA1, GPC6, ITGA9, ITGA4, ITGA6, GPC5, ITGA5

Column: medi-103-e38858-s001.pdf-12-ITGAV
Genes (14): MPZL2, ITGB4, ITGB6, ITGB8, MEGF9, ITGAX, MMP14, ITGB5, MUSK, PTPRF, ITGB1, ITGB3, ITGB2, ITGB7

Column: medi-103-e38858-s001.pdf-13-ROBO1
Genes (13): UNC5B, TENM3, TENM2, ROBO2, UNC5C, SDC4, UNC5D, ROBO3, TENM1, ROBO4, TENM4, UNC5A, SDC1

Column: medi-103-e38858-s001.pdf-16-Gene
Genes (20): SERPINF1, GPC2, ITGA5, OGN, LUM, ITGA3, DDR2, COL6A2, COL6A1, PODN, AGRN, CCDC80, ADAMTS4, ITGA7, SLIT2, ISLR, COL14A1, DCN, LAMA2, EFEMP1
